Gene lists read by software from the paper's tables and supplementary files (Rummagene). Names were converted to human gene symbols, whatever the organism studied; row order is not kept.

Genes (16): ERBB2, DNMT3A, PTEN, GNAS, BRAF, TP53, UBR5, PAX5, KRAS, PIK3CA, APC, FBXW7, NRAS, JAK3, SMAD4, EGFR
Column: oncotarget-09-23960-s004.xlsx-Supplemental_Table_S3-Supplemental_Table_S3_List_of_COSMIC_variants_identified_in_the_37_colon_cancer_samples_analyzed
Caption: to 112, with a median value of 30. Total COSMIC variants were 58 (see **Supplementary Table 3**)

Genes (306): LIFR, HRAS, DST, MUTYH, PHOX2B, MITF, BUB1B, BCL3, FGFR3, BIRC5, MYB, NSD2, XPO1, FOXL2, ARID1A, ITGA10, MAGI1, TRIM24, ITGB2, GRM8, FLI1, EXT2, MUC1, HSP90AB1, SOX2, BCL9, ERBB3, HCAR1, ERBB2, MPL, KNL1, MYH9, SAMD9, NIN, NRAS, PLCG1, CDH11, MSH2, AMER1, EPHA3, ATR, COL1A1, KDM5C, EP300, IL6ST, RUNX1T1, TET1, DCC, ABL2, EPHB1, FANCD2, SOX11, PARP1, AFF3, BMPR1A, BCL2, FAS, CHEK1, PIK3R1, NTRK3, TBX22, CREBBP, AKT2, CDK4, ERBB4, TCF12, TPR, EPHB4, TET2, ATRX, CIC, AKAP9, IDH1, IGF1R, TRRAP, MET, CDH20, PKHD1, BCR, PSIP1, WT1, MAP2K2, ETV1, KDR, CDH5, ETV4, WRN, PIK3CD, TOP1, FOXP1, CBL, ESR1, APC, RALGDS, ATF1, SMAD4, CTNNB1, PDGFRB, LTF, GATA1, MSH6, PML, CEBPA, CDH1, MAML2, KLF6, ADGRL3, CYP2D6, FLT3, MTOR, CSF1R, GNA11, DPYD, MTR, EML4, NOTCH4, ASXL1, KRAS, RET, ARNT, SMUG1, PPP2R1A, NOTCH2, PBX1, NOTCH1, NUP214, PIK3C2B, ARID2, ERG, BRD3, TAF1L, ETS1, STK11, SF3B1, XPC, DDR2, STK36, PAX5, TRIP11, USP9X, CDC73, TGFBR2, FGFR2, GNAS, ADAMTS20, PDE4DIP, EPHB6, NUP98, SMARCA4, KIT, BIRC3, MAFB, ADGRA2, FOXP4, TAL1, ERCC4, MN1, IGF2R, NFKB1, FZR1, AKT1, NUMA1, BIRC2, ACVR2A, SSX1, ATM, ERCC3, TCF7L2, FBXW7, RNF213, TFE3, AFF1, TGM7, IL21R, ING4, KMT2A, PAX8, NKX2-1, MDM2, NFKB2, PBRM1, MCL1, ERCC1, BCL6, TSC1, BCL11A, PALB2, TP53, SGK1, JAK2, PRKDC, IRS2, CRTC1, WAS, NTRK1, EP400, SEPTIN9, PTPRD, CTNNA1, THBS1, RAF1, TCF7L1, G6PD, MARK4, LRP1B, CARD11, FGFR1, SOCS1, SDHA, NLRP1, LTK, FLCN, RARA, NCOA1, KAT6A, ROS1, ITGA9, ZNF521, IGF2, PAX7, PTCH1, FOXO1, FN1, SBDS, ALK, FLT1, MARK1, NSD1, PTEN, TCF3, CRBN, PPARG, TNK2, TAF1, PIM1, RAD50, FGFR4, CSMD3, CHEK2, FANCC, MRE11, KAT6B, HIF1A, GATA2, AURKC, AURKB, KMT2C, RNASEL, BAP1, TSHR, AXL, MYH11, CYLD, IKBKE, BLNK, RUNX1, SMO, TSC2, CYP2C19, MTRR, SMAD2, IKBKB, MLLT10, LCK, RPS6KA2, UBR5, PAX3, FLT4, MAP2K1, PMS2, NF1, MBD1, JAK3, PIK3CA, PTPRT, FANCA, HNF1A, MYCN, SYNE1, MEN1, DICER1, BRIP1, BRAF, BTK, EGFR, NBN, PMS1, CDK12, PGAP3, SETD2, IL7R, PER1, CMPK1, AR, LAMP1, PAK3, PLEKHG5, RRM1, EPHA7, ERCC5, TIMP3, MYC, IKZF1, CDKN2A, DNMT3A, ZNF384
Column: oncotarget-09-23960-s003.xlsx-Supplemental_Table_S2-Supplemental_Table_S2_Comprehensive_list_of_the_variants_identified_in_the_37_colon_cancer_samples_analyzed
Caption: Overall, we identified 1,385 potential protein-altering somatic variants (see **Supplementary Table 2**)

Genes (10): KDR, SMUG1, ERBB2, ALK, EPHB1, PTPRT, NBN, PTPRD, AURKB, ADGRA2
Column: oncotarget-09-23960.nxml--Covariates
Caption: with Fisher’s test that is more appropriate for small size samples (significance set at p-value<0.0**5**)  “Site-associated” mutated genes listed by p-valueAscending (N=7)CBLLAMP1PHOX2BATMFGFR2GRM8FLT4PTPRDPPARGBLNKKRASCOL1A1NOTCH1

Genes (13): ARID1A, KAT6B, MYH11, PRKDC, LRP1B, CIC, APC, TP53, KMT2C, PML, SETD2, PIK3CA, DST
Column: oncotarget-09-23960.nxml--Symbols

Genes (13): ATM, KRAS, PTPRD, FGFR2, PHOX2B, BLNK, NOTCH1, LAMP1, FLT4, PPARG, GRM8, COL1A1, CBL
Column: oncotarget-09-23960.nxml--GENE_Symbol

Paper: PMC5963617
